Source: Rummagene, which extracts columns of genes from supplementary tables. Genes are given as human symbols even where the study used another organism, and not in the table's order.

Genes (7): ATF3, EML2, KCNJ12, RORA, ST6GALNAC1, SYK, ZFHX3
Column: ZEPT_A_2228155_SM2326.pdf-0-UCSC_RefGene
Caption: Supplemental Material  Click here for additional data file

Genes (11): ARHGEF17, ATP10B, CYFIP2, EGFLAM, FAT1, FBLN1, KCNJ9, MCF2L, POLR2L, RAPGEF3, SUMO1
Column: ZEPT_A_2228155_SM2326.pdf-1-TIAM1
Caption: Supplemental Material  Click here for additional data file

Paper: PMC10324453
